Gene lists read by software from the paper's tables and supplementary files (Rummagene). Names were converted to human gene symbols, whatever the organism studied; row order is not kept.

Genes (13): SRGAP3, TRIP10, ARHGAP32, ARHGAP10, ARHGAP5, GMIP, ARHGAP17, ARHGAP33, SRGAP2, DLEC1, ARHGAP26, SRGAP1, ARHGAP31
Column: JCB_202207020.pdf-7-Protein_name

Genes (20): GMIP, TRIP10, ARHGAP17, ARHGAP31, SRGAP2, DLC1, ARHGAP1, ARHGAP12, ARHGAP35, ARHGAP32, ARHGAP10, MYO9B, ARHGAP5, SRGAP1, CHN1, CHN2, ARHGAP26, ARHGAP24, SRGAP3, ARHGAP33
Column: JCB_202207020.pdf-7-Gene_symbol

Paper: PMC9794838
